Source: Rummagene, which extracts columns of genes from supplementary tables. Genes are given as human symbols even where the study used another organism, and not in the table's order.

Genes (270): ABCA8, ABHD2, ACSL4, ADA2, ADAM9, ADAMTSL3, ALDH6A1, ALG11, ANGPTL3, ANKRD12, APLNR, ARID4A, ASXL2, ATP2B2, ATP2B4, B4GALT5, BACH2, BTLA, C1QC, CALU, CAMK1D, CCL19, CCR2, CD180, CD200R1, CD36, CD4, CD44, CD53, CD5L, CD80, CD82, CD83, CD84, CD93, CDKL5, CFH, CFHR4, CFHR5, CGAS, CLEC4M, CLIC2, CLOCK, CMTM1, CPED1, CPQ, CR1, CSF1R, CTR9, CTSS, CX3CR1, CXCL10, CXCL12, CYBB, CYP1B1, CYP39A1, CYSLTR1, DBNDD1, DOCK10, DOCK4, DPYD, EIF2AK3, ELK3, ENC1, ENPP2, ENPP4, ENTPD7, EPB41L2, EPB41L3, ERAP1, ERCC6L2, ETV1, EXOC6B, F5, FCAMR, FEM1B, FGL2, FMNL2, FNDC3B, FPR2, FPR3, FRMD6, FYB1, G3BP2, GAS2L3, GASK1B, GBP5, GHR, GIMAP6, GLP2R, GNAQ, GPATCH11, GPHRB, GPNMB, GPR37, GPR65, GPRIN3, GREM2, GTF2I, HAVCR2, HCAR2, HCAR3, HDAC9, HK2, HLA-DMB, HLA-DPA1, HLA-DQA1, HLA-DRA, HMGCR, HPGDS, HRG, HRH1, HSPA4L, ICAM1, IFI16, IGSF6, IKZF1, IKZF2, IL10RA, IL2RB, IL33, INSIG2, IQGAP1, IRF8, ITCH, ITGA1, ITGA4, ITIH2, ITM2A, IYD, JCHAIN, KBTBD7, KCNA3, KCNH7, KCNJ10, KCTD12, KDR, KLHL14, LCP2, LILRA1, LILRB1, LIPA, LMAN1, LMBRD2, LRBA, LRP6, LRRC8C, LYSMD3, LYZ, MACROD2, MAN1A2, MAN2A1, MAPK6, MASP1, MATN2, MCTP1, MIA2, MMP8, MOGAT2, MS4A7, MSR1, MTSS2, MYO1E, MYO5A, MYO9A, NCEH1, NCKAP1L, NDST3, NFATC2, NNAT, NOMO2, NRP1, NRP2, NRROS, NT5E, NYNRIN, OLR1, P2RY12, P2RY13, PALM2AKAP2, PAPPA2, PCDHAC2, PCDHGB5, PCP4L1, PDZD8, PEG3, PIK3CG, PJA2, PLEK, PLEK2, PLEKHG1, PLG, PLK2, PLSCR4, POLR2J2, POSTN, PPP1R3C, PRKAR2A, PROX1, PTPN22, PTPRE, PTPRO, PTPRZ1, PYHIN1, RAB27B, RAB39A, RAB8B, RANBP3L, RASGRP3, RC3H2, RELN, RESF1, RGL1, RSF1, RUBCNL, SAMD9L, SCN9A, SEC24D, SEL1L, SELENOP, SELL, SERINC5, SERPINA5, SIRPB1, SLC1A2, SLC1A3, SLC2A13, SLC2A2, SLC30A1, SLC9A9, SLCO1B1, SLCO4C1, SLFN11, SMAD5, SMARCA1, SORCS1, SORCS2, SPTLC2, SRGAP2B, ST6GAL1, ST8SIA4, STAB2, STARD4, STT3B, TBC1D8B, TENT5C, TFEC, TFRC, TGFBR2, TIAM1, TIMD4, TMEM154, TMEM26, TMEM273, TNFAIP8, TRIM44, TRPS1, TTPA, UBXN7, UGCG, UGT3A1, USO1, VCAM1, VSIG4, WDFY4, YPEL2, ZDHHC20, ZNF597, ZNF644, ZNF808
Column: txd-1-e19-s001.xlsx-null_UP-Table_A_Statistics_of_null_up_DEGs_in_DBD_investigation; txd-1-e19-s001.xlsx-null_UP-Table_B_Statistics_of_null_up_DEGs_in_DCD_investigation
Caption: SUPPLEMENTARY MATERIAL

Genes (182): ANGPTL4, ANTKMT, ARL6IP4, ARMC12, ARMC5, ASGR2, ATP5ME, ATP5MJ, AURKAIP1, BBLN, BCL7C, BLOC1S1, BRMS1, C12orf57, C8G, CCDC12, CCDC85B, CCS, CHCHD10, CHCHD5, CHKB, CHMP2A, CISD3, CITED4, COA3, COMMD6, COMTD1, COX4I1, COX6B1, COX6C, COX7A1, DNAJC17, DNLZ, DPM2, DPM3, EDF1, EEF1D, EGFL7, EIF3K, EXOSC4, FAAP20, FAM174C, FBL, FBXL15, FDX2, FKBP2, FOSB, GADD45G, GAMT, GCHFR, GPIHBP1, GSTP1, H2AJ, HINT2, IGFBP6, INAFM1, ISOC2, ITLN1, JOSD2, KIF22, KRTCAP2, LAMTOR2, LSM7, MCRIP2, METRN, MICOS13, MRPL12, MRPL14, MRPL24, MRPL27, MRPL28, MRPL41, MRPL52, MRPL54, MRPS12, MRPS17, MSRB2, MT1X, MTFP1, MTLN, MYL6, MYL6B, NAA38, NAT14, NDUFA11, NDUFA3, NDUFAF8, NDUFB1, NDUFB10, NDUFB11, NDUFB2, NDUFB7, NDUFB9, NDUFC2, NDUFS5, NDUFS6, NDUFS8, NENF, NICOL1, NME1, NMRAL1, NNMT, NOSIP, NRTN, NUDC, PAXX, PET100, POLR2J, POLR2L, PPAN, PQBP1, PSMB3, PSMG3, PTH1R, RABAC1, RAMP1, RANGRF, REX1BD, RNASEH2C, RPL12, RPL13, RPL17, RPL18, RPL18A, RPL22L1, RPL24, RPL27, RPL27A, RPL28, RPL32, RPL34, RPL35A, RPL36A, RPL36AL, RPL37, RPL37A, RPL39, RPL8, RPL9, RPLP1, RPS11, RPS12, RPS15, RPS15A, RPS16, RPS19BP1, RPS20, RPS24, RPS27A, RPS29, RPS3, RPS5, RPS9, RTEL1, S100A13, SCAND1, SDS, SDSL, SERF2, SLX9, SNCG, SNRNP35, SNRPD2, SPRN, SSR4, STARD10, SURF2, TFPT, THOP1, TIMM10, TMSB10, TPGS1, TRAPPC5, TSSC4, TXNDC17, UBA52, UBXN1, UQCR11, VAMP5, WDR74, ZNHIT2, ZNRD2
Column: txd-1-e19-s001.xlsx-null_DN-Table_A_Statistics_of_null_down_DEGs_in_DBD_investigation; txd-1-e19-s001.xlsx-null_DN-Table_B_Statistics_of_null_down_DEGs_in_DCD_investigation
Caption: SUPPLEMENTARY MATERIAL

Paper: PMC4946465
